Paper: PMC5577996
Gene lists read by software from the paper's tables and supplementary files (Rummagene). Names were converted to human gene symbols, whatever the organism studied; row order is not kept.

Column: ijms-18-01604.nxml--Biological_Function
Caption: persistence, maintenance, resistance to anticancer therapy, invasion of neighboring tissues, and metastasis of CSCs (**Table 1**)  Summary of Wnt target genes and their biological functions in cancer stem cells (CSCs)InitiationDCLK1PersistenceEDN1ASCL2FRA1MYCCCND1ABCB1InvasionHAS2CD44CXCL12CXCR4MetastasisDKK1CLDN1CD44v6FN1COX2
Genes (15): ABCB1, ASCL2, CCND1, CD44, CLDN1, CXCL12, CXCR4, DCLK1, DKK1, EDN1, FN1, FOSL1, HAS2, MT-CO2, MYC

Column: ijms-18-01604-s001.xlsx-Sheet1-Unnamed_2
Caption: Click here for additional data file
Genes (84): ABCB1, ASCL2, AXL, BAMBI, BCL2L2, BGLAP, BIRC5, BMI1, BMP4, BMP7, CCND1, CCR7, CD44, CDKN2A, CTH, CXCR4, DKK1, DLK1, DNMT1, EDN1, EFNB1, EGFR, EGR3, EMP1, EN2, EPHB2, EPHB3, FGF18, FGF4, FGF9, FN1, FOSL1, FOXG1, GATA3, GJA1, GZMB, HES1, HNF1A, ID2, IGFBP7, IL11, JAG1, JUN, KLF5, L1CAM, LCK, LEF1, MET, MYB, MYC, NELL2, NEUROD1, NEUROG1, NOS2, NOTCH2, NR3C1, NRCAM, PDGFA, PITX2, PLAU, PLAUR, PPARD, PRKAA2, PRPH, PTPRN2, RBP1, ROR2, S100A4, S100A6, SERPINE1, SGK1, SLC6A8, SMC3, SNAI1, SOX9, TGM2, TMEM158, TNFRSF1B, TRPV2, TRPV6, VCAN, VEGFA, VIM, WNT5A

Column: ijms-18-01604-s001.xlsx-Sheet1-Unnamed_3
Caption: Click here for additional data file
Genes (54): ADAM10, AXL, BMI1, BMP4, CCND1, CCR7, CD44, CDKN2A, CXCL12, CXCR2, CXCR4, DKK1, DNMT1, EDN1, EFNB1, EGFR, ENPP2, EPHB2, FN1, FOSL1, FSCN1, GJB1, HAS2, IGFBP7, IL11, JUN, KCNN4, L1CAM, LCK, LEF1, LGALS1, MET, MMP14, MMP7, NOS2, NRCAM, PDGFA, PLAU, PLAUR, RUNX2, RUNX3, S100A2, S100A4, S100A6, SERPINE1, SLIT1, SNAI1, TGM2, TIAM1, TRPV2, VCAN, VEGFA, VIM, WNT5A

Column: ijms-18-01604-s001.xlsx-Sheet1-Unnamed_4
Caption: Click here for additional data file
Genes (44): AXL, BIRC5, BMI1, BMP4, BMP7, CCND1, CD44, CDKN2A, CLDN1, CXCL12, CXCR2, CXCR4, DKK1, DNMT1, EDN1, EGFR, ENPP2, FN1, FSCN1, GATA3, GZMB, IGFBP6, IL11, JUN, LCK, LGALS1, MET, MT-CO2, MYC, NES, NEUROD1, NOS2, NR3C1, PLAU, PLAUR, PRF1, RUNX2, S100A4, SERPINE1, SNAI1, VEGFA, WNT5A, ZAP70, ZNF350
